Paper: PMC10896100
Source: Rummagene, which extracts columns of genes from supplementary tables. Genes are given as human symbols even where the study used another organism, and not in the table's order.

Column: idr-17-719.nxml-Table_2-Cytokines_pg_mL
Genes (5): IL10, IL17A, IL2, IL4, IL6
